Paper: PMC9396789
Source: Rummagene, which extracts columns of genes from supplementary tables. Genes are given as human symbols even where the study used another organism, and not in the table's order.

Column: 13148_2022_1324_MOESM4_ESM.xlsx-FAPwithReplication-Unnamed_11
Caption: better understand the relevance of the observed DMRs to CRC biology. First, more than 1**4**  Additional file 4: Table S2. Summary of DMR analysis across all studies used in study that overlapped DMRs identified in FAP study. Positive "meandiff" corresponds to increased beta values (DNA methylation) in FAP (or tumor samples)
Genes (217): ADAMTSL1, ADARB2, ALK, ARHGAP27, ARHGDIB, ARPP21, ASB16, ATF7IP2, AVPR1A, B3GAT2, BARHL2, C10orf90, C2CD4B, C5orf63, CAB39L, CARD14, CATSPERT, CCDC170, CCDC185, CCDC81, CCN6, CD48, CDH12, CDH2, CDH20, CDH3, CDX2, CELF4, CFAP44, CHODL, CLDN10, CLVS2, CNTN1, CNTNAP2, COL11A2, COL12A1, COLGALT2, COMP, COX19, CRTAC1, DAAM2, DAO, DCC, DES, DGKG, DLG2, DLGAP1, DPP6, DPYSL3, DRD4, DRGX, ERG, ESRRG, EVL, EVX2, EXOC8, EXPH5, EYA4, FAIM2, FAM184B, FAP, FBLIM1, FBXO47, FCMR, FFAR2, FGF5, FILIP1, FOXB1, FOXD1, FRMD4A, FTCD, GAPDHS, GFRA1, GJB6, GLI3, GLRB, GPC6, GREB1L, GRIA4, GRIK1, GRIN2B, GRIP1, GUCY1A1, GUCY1B1, HCAR1, HENMT1, HEYL, HHAT, HLX, HOXD12, HYDIN, ICE1, IGF2BP1, IRAK3, ITGB6, JAKMIP2, JAM2, KAZALD1, KBTBD12, KCNK2, KCNQ5, KHDRBS2, KIF25, KRT20, LMX1A, LRAT, LRRC7, LTBP1, LTF, LUZP1, LYPD5, MAB21L4, MAFF, MAP2, MEIS2, MOV10L1, MRPL36, MSX2, MTA3, MYT1, NALCN, NELL1, NHLRC1, NHSL3, NKX6-3, NOTCH1, NOTO, NPAT, NPY1R, NR2E1, NRN1, OLFML3, OTOG, PAK5, PARP15, PCDHB11, PDE10A, PEMT, PERM1, PIEZO2, PON1, PPFIBP2, PPOX, PPP1R3C, PRAC1, PRRT1, PSTK, PTN, PTPRN2, RALYL, RBM24, RFX8, RIMS1, RNH1, RPH3AL, RSPO2, RSPO3, S100A8, S100P, SALL3, SERPINA5, SEZ6L2, SGIP1, SGK1, SHANK1, SIRAL2, SLC12A5, SLC16A12, SLC38A10, SLC38A4, SLC51B, SLC6A15, SLC9B2, SLFN11, SLIT2, SMAD3, SNTG1, SPATA18, SPON2, STC1, STING1, STOX2, SYNDIG1, SYT1, SYT16, TBC1D1, TBC1D30, TBXT, TCP11, TFAP2A, THBS1, TLL1, TMEM154, TMEM216, TMPRSS3, TNFRSF8, TNFSF13B, TRIB2, TRIM45, TRPC6, TRPM3, UCN, UNC5D, URAD, USP44, VILL, VSTM2A, VSX1, VWA7, VWDE, WDR17, WHRN, ZMIZ1, ZNF300, ZNF418, ZNF432, ZNF804B

Column: 13148_2022_1324_MOESM4_ESM.xlsx-FAPwithReplication-Unnamed_22
Genes (107): ADAMTS5, ADARB2, ARHGAP27, ARPP21, AVPR1A, B3GAT2, BARHL2, C1QTNF8, C5orf63, CARD14, CCN6, CDH2, CDH20, CELF4, CFAP44, CIART, CLDN10, CLVS2, CNTN1, CNTNAP2, COL11A2, DCC, DGKG, DLGAP1, DPP6, DPYSL3, DRD4, DRGX, DYNLT5, EBF2, ERG, ESRRG, EVL, EXPH5, EYA4, FAIM2, FAM184B, FBLIM1, FFAR2, FGF5, FIGLA, FOXD1, GFRA1, GLI3, GLRB, GPC6, GRIA4, GRIP1, GUCY1A1, GUCY1B1, HENMT1, HLX, ITGB6, JAM2, KCNQ5, KHDRBS2, KIF25, LRAT, LRRC7, LTF, LYPD5, MEIS2, MYBPHL, MYT1, NALCN, NHLRC1, NHSL3, NOTCH1, PAK5, PDE10A, PERM1, PIEZO2, PON1, PPP1R3C, RALYL, RIMS1, RNH1, RSPO2, RSPO3, S100P, SEZ6L2, SHANK1, SIRAL2, SLC16A12, SLC51B, SLC6A15, SLIT2, SNTG1, STOX2, SYNDIG1, SYT1, TAFA4, TBC1D30, TBXT, TCP11, THBS1, TLL1, TMEM154, TNFRSF8, TRPC6, UNC5D, VSTM2A, VSX1, WDR17, ZEB2, ZNF418, ZNF804B

Column: 13148_2022_1324_MOESM4_ESM.xlsx-FAPwithReplication-Unnamed_33
Genes (126): ADAMTS5, ADARB2, ALK, ARPP21, AVPR1A, B3GAT2, BARHL2, C1QTNF8, C2CD4B, CARD14, CCDC170, CCN6, CDH2, CDH20, CELF4, CIART, CLDN10, CLVS2, CNTN1, CNTNAP2, COL11A2, COLGALT2, COMP, DAAM2, DAW1, DCC, DES, DGKG, DLGAP1, DPP6, DPYSL3, DRD4, DYNLT5, EBF2, ESRRG, EVL, EXPH5, EYA4, FAIM2, FAM184B, FBLIM1, FBXO47, FGF5, FIGLA, FOXB1, FOXD1, GFRA1, GLRB, GPC6, GRIA4, GRIK1, GUCY1A1, GUCY1B1, HCAR1, HENMT1, HYDIN, IRAK3, ITGB6, JAM2, KCNQ5, KHDRBS2, KIF25, LMX1A, LRAT, LRRC7, LTF, LUZP1, LYPD5, MSX2, MYBPHL, MYT1, NALCN, NHSL3, NKX6-3, NOTCH1, NOTO, NRN1, PAK5, PDE10A, PERM1, PIEZO2, PON1, PPP1R3C, PTN, RALYL, RGMA, RIMS1, RNH1, RSPO2, RSPO3, S100P, SEZ6L2, SGK1, SHANK1, SIRAL2, SLC10A4, SLC12A5, SLC16A12, SLC38A4, SLC51B, SLC6A15, SLFN11, SLIT2, SNTG1, STOX2, SYNDIG1, SYT1, TAFA4, TBC1D30, TBXT, TCP11, THBS1, TLL1, TMEM154, TNFRSF8, TRPC6, UNC5D, URAD, VSTM2A, VSX1, VWA7, WDR17, WHRN, ZEB2, ZNF418, ZNF804B

Column: 13148_2022_1324_MOESM4_ESM.xlsx-FAPwithReplication-Unnamed_46
Genes (129): ADAMTS5, ADARB2, ALK, ARHGDIB, ARPP21, AVPR1A, B3GAT2, BARHL2, C10orf90, CATSPERT, CCDC170, CCN6, CDH2, CDH20, CDH3, CELF4, CIART, CLDN10, CLVS2, CNTN1, CNTNAP2, COL11A2, COLGALT2, COMP, DAAM2, DAW1, DCC, DES, DGKG, DLGAP1, DPP6, DPYSL3, DRD4, DYNLT5, EBF2, ESRRG, EVL, EVX2, EYA4, FAIM2, FAM184B, FBLIM1, FGF5, FIGLA, FOXB1, GAPDHS, GFRA1, GLI3, GLRB, GPC6, GRIA4, GRIK1, GRIP1, GUCY1A1, GUCY1B1, HCAR1, HENMT1, HHAT, HOXD12, HYDIN, ITGB6, JAM2, KAZALD1, KBTBD12, KCNQ5, KHDRBS2, LMX1A, LRAT, LRRC7, LTF, LYPD5, MEIS2, MYT1, NALCN, NHSL3, NOTCH1, NOTO, NOTUM, NRN1, PAK5, PERM1, PIEZO2, PPP1R3C, RALYL, RBM24, RFX8, RGMA, RIMS1, RNH1, RPH3AL, RSPO2, RSPO3, S100P, SGIP1, SHANK1, SIRAL2, SLC10A4, SLC16A12, SLC38A4, SLC51B, SLC6A15, SLC9B2, SLFN11, SLIT2, SNTG1, SPON2, STOX2, SYNDIG1, SYT1, TAFA4, TBC1D30, TBXT, THBS1, TLL1, TNFRSF8, TNFSF13B, TRPC6, UNC5D, URAD, VILL, VSTM2A, VSX1, VWA7, VWDE, WDR17, WHRN, ZEB2, ZNF418, ZNF804B

Column: 13148_2022_Article_1324.nxml--Overlapping_genes
Caption: better understand the relevance of the observed DMRs to CRC biology. First, more than **1**  Summary of DMR’s identified in the analysis of FAP versus healthy colon organoids that overlapped with CRC GWAS SNPsRNF219-AS1, EDNRBVTRNA2-1SOHLH2, CCDC169-SOHLH2, CCDC169DRGXCDH3C2, CFBKAZALD1RP3-405J10.4, LIMA1C5orf63PRRT1TCP11CRTAC1HLA-G, HCG4P8SMAD3TRIM31-AS1, TRIM31WDR52FAIM2ZNF418USP44XXbac-BPG248L24.10MYT1TRPC6VWA7C11orf88, RP11-794P6.6CTC-321K16.1, CXCL14
Genes (15): C5orf63, CDH3, CFAP44, CRTAC1, DRGX, FAIM2, KAZALD1, MYT1, PRRT1, SMAD3, TCP11, TRPC6, USP44, VWA7, ZNF418
